Gene lists read by software from the paper's tables and supplementary files (Rummagene). Names were converted to human gene symbols, whatever the organism studied; row order is not kept.

Genes (241): RPS24, CNOT8, DDX11, CA5B, MAN2A2, C2CD5, SEMA4F, MADD, LGALS9B, APPL2, GSN, LINS1, ZWILCH, GAPVD1, EWSR1, BZW1, PCBP2, RNH1, H2AC6, PGAP2, ABLIM3, DMPK, TCFL5, FBXL19, HMBS, SLC26A6, C2CD2L, MXRA7, MRRF, PEA15, CD46, DLGAP5, RREB1, CHTF8, BRSK2, PRR13, CHERP, MTHFD1L, REX1BD, MDC1, ST7, TRAPPC6A, SLC37A1, UBE2V1, FANCI, NBPF14, CSRNP2, SEPTIN9, NIT2, MZF1, NDE1, DBP, CNTNAP3, SBF1, MET, MYNN, STYXL1, SUMF2, MSH5, ANKRD13D, POLR3H, AAMDC, POLR3GL, KHDC4, BCAP31, RPAIN, GPBP1L1, TMCO1, SLC25A36, UBR3, FNBP4, KANK1, CYREN, TMEM9B, ZNF638, ATXN1, NBPF26, MGAT1, PARD3, NKD2, CEP164, SLC67A1, TEX264, STK11IP, NPAS2, KLHL17, RFFL, TMEM126B, EVL, VPS52, CLASP2, AGAP3, CAP2, AHRR, NICOL1, RAB34, SMUG1, SEC16A, FAM13A, GRB7, SLMAP, ZBTB25, MAP2K7, GPAA1, SMIM29, HP1BP3, TPBG, ATG5, ORAI2, RTN4, CEP131, BID, SMN2, NRP1, FADS2, VDR, BACE2, PKM, HMOX2, POM121C, NUMB, SLBP, TRIP6, PDE8A, MAP3K3, FIZ1, PPM1M, ADGRE2, ZNF185, FAM86B2, CHMP3, RWDD1, PUS1, SLC35F3, CAMLG, PTPRJ, MCTP1, LYRM1, DMKN, TBX3, KDM4A, RBFOX2, GNE, NR2F2, PILRB, ARMC8, CAMK2G, BPGM, PITPNB, TUBE1, RTN2, SPTLC1, ZFP62, CCDC57, PPP6R3, PBX1, TMCO6, R3HCC1L, VKORC1L1, GRB10, BRD1, PSMD9, COMMD5, SERGEF, MGRN1, MTMR14, FAM199X, UBTF, FSTL4, KIF9, PTK2, BECN1, ARHGEF12, AMMECR1L, SNX19, DNM2, FAM3A, EPB41L1, ATXN2, MVP, BIN3, AMIGO2, DEDD2, TLE1, SLC38A1, PLEKHG4, EIF4G1, TDP1, SUV39H2, UQCC1, ANGEL2, ZSCAN9, PLD3, GDAP2, DTX2, MRPL55, YEATS2, GATAD2A, HMGCL, MAPK12, PACS2, ELOC, TMUB2, ZSCAN16, PREP, ASPHD1, MAP2K5, ATP5PF, SMARCAD1, NFYB, SLC39A1, ADCY6, MYO1B, TRPT1, STK39, ZFYVE27, ELF4, P4HA2, RPS2, GPATCH2, PRR5, IKBIP, BCS1L, UNK, DGKA, PDPK1, ANXA2, DAG1, FIP1L1, GALE, TCAF2, USF2, SRRT, PBRM1, MPV17, CENATAC, PPIE, TMEM230, IMPA1, NDUFA2, PLEC
Column: Supplementary_Data7.xlsx-RAS_NIR-Unnamed_38
Caption: differential ASEs in 363 genes was identified (AS ratio difference ≥0.2 and P-value ≤0.05; **Table SVII**)  Supporting Data

Genes (83): ZNF780A, BRWD1, PHKA2, ZCCHC8, KCNAB1, TMCO6, SLC39A7, EPS8L1, DPH7, S100A6, RIN1, NOP14, EEIG1, SLC75A1, CDKN2C, MSH5, RAD52, ACO2, UBL4A, IGSF8, GPX4, DNAH17, VAC14, KIF9, PPARGC1B, VMA22, ZNF324B, STRN, JRKL, LETM2, CUL1, TRAF3IP3, SLC45A1, FNTA, UPF3B, AOX1, STAT2, GLB1L, RNF32, TUBB6, BACE1, ZBTB44, TSEN54, PTPRB, NBPF10, MIF4GD, PORCN, SEPTIN8, DTX3, EIF3C, STRIP1, IGFBP3, SEMA4G, IFITM1, CHCHD5, SHOC1, ADAMTSL4, KRT33B, CANT1, ACP1, ZSWIM8, LRCH4, DHFR2, BMP8B, LRSAM1, HNRNPLL, MAP7D3, ATP5F1D, ZNF621, SSH2, BAIAP2, WDR20, BRD3OS, CAPRIN2, ARPIN-AP3S2, USP34, MTCH1, ZFP69, PPP1R37, MAPK11, RBPMS, TLDC2, LOXL3
Column: Supplementary_Data7.xlsx-RAS_IR-Unnamed_28
Caption: differential ASEs in 363 genes was identified (AS ratio difference ≥0.2 and P-value ≤0.05; **Table SVII**)  Supporting Data

Paper: PMC7108129
